Paper: PMC7154732
Gene lists read by software from the paper's tables and supplementary files (Rummagene). Names were converted to human gene symbols, whatever the organism studied; row order is not kept.

Column: BJH-188-924-s001.docx-2-ASXL1
Caption: and AML (acute myeloid leukaemia; n = 10, 15%) (Fig 1A, Table 1; Table **SI**)  Table SI. Characteristics of patients with blood count changes not meeting IWG criteria for response. Table SII. Baseline characteristics of responders versus non‐responders (patients meeting versus not meeting IWG criteria for response). Table SIII. Genes sequenced (targeted sequencing panel). Table SIV. Summary of results of clinical trials evaluating decitabine to treat myelodysplastic syndrome (MDS). Fig S1. Serial blood counts (first 52 weeks shown only) in all patients by International Working Group (IWG) response versus non‐response (haemoglobin in g/l, platelet in 109/l and absolute neutrophil count (ANC) in 109/l). Fig S2. Serial blood counts in patients not meeting International Working Group (IWG) criteria for response but with long‐term stability or small improvements on therapy  Click here for additional data file
Genes (7): CSF1R BCOR CALR BCORL1 DDX54 CUX1 CBL

Column: BJH-188-924-s001.docx-2-DNMT3A
Genes (7): GATA2 ETV6 EZH2 EP300 ERBB4 ADGRV1 FLT3

Column: BJH-188-924-s001.docx-2-IDH1
Genes (7): JAK2 KRAS IDH2 LUC7L2 JAK3 KIT KDM6A

Column: BJH-188-924-s001.docx-2-MLL
Genes (7): NPM1 NRAS PHF6 PRPF8 NOTCH1 MPL NF1

Column: BJH-188-924-s001.docx-2-PTPN11
Genes (7): SRSF2 SF3B1 RUNX1 SETBP1 STAG2 SMC3 RAD21

Column: BJH-188-924-s001.docx-2-TET2
Genes (5): U2AF1 U2AF2 TP53 ZRSR2 WT1
